Paper: PMC7338474
Gene lists read by software from the paper's tables and supplementary files (Rummagene). Names were converted to human gene symbols, whatever the organism studied; row order is not kept.

Column: 41392_2020_236_MOESM1_ESM.docx-1-Gene_ID; 41392_2020_236_MOESM1_ESM.docx-1-Gene_name
Caption: YL064 is a novel sinomenine derivative (Supplementary Fig. **S1a, b**)  Supplementary Information
Genes (21): ALDH3B2 ATP5MF-PTCD1 BAHCC1 BCL2L2-PABPN1 CDHR3 CEMP1 COQ2 CSDC2 F12 FBLN5 FCRLB HEMGN LFNG LRRC34 METTL1 MYADML2 NANOS1 PET117 RIPOR2 SLC35G1 STIMATE
